Paper: PMC4531812 (part 2 of 2)
Source: Rummagene, which extracts columns of genes from supplementary tables. Genes are given as human symbols even where the study used another organism, and not in the table's order.

Column: 13058_2015_618_MOESM3_ESM.xlsx-Unique_GISTIC_Peaks-Unnamed_11
Genes (10): ARSA, ART3, BCKDHB, CASP2, CRH, E2F3, ETV1, F11, IL6, MRPL49

Column: 13058_2015_618_MOESM3_ESM.xlsx-Unique_GISTIC_Peaks-Unnamed_12
Genes (10): ACSL1, BTC, CDK5, CHKB, CYP7A1, EDN1, GNA12, ITGB8, PRDM1, ZNHIT2

Column: 13058_2015_618_MOESM3_ESM.xlsx-Unique_GISTIC_Peaks-Unnamed_13
Genes (10): CAPN1, CCNC, CLCN1, CPT1B, FAT1, FNTA, GCNT2, GPER1, NPY, SCARB2

Column: 13058_2015_618_MOESM3_ESM.xlsx-Unique_GISTIC_Peaks-Unnamed_14
Genes (12): ACACB, APOC1, CFL1, CGA, DPP6, EREG, FRG1, GMPR, ICA1, NPBWR1, SP4, TYMP

Column: 13058_2015_618_MOESM3_ESM.xlsx-Unique_GISTIC_Peaks-Unnamed_15
Genes (10): ACADS, CNR1, CTSW, CXCL1, EPHA1, FBLN1, GPLD1, LFNG, LYN, TWIST1

Column: 13058_2015_618_MOESM3_ESM.xlsx-Unique_GISTIC_Peaks-Unnamed_16
Genes (12): ALDH2, APOC2, CXCL2, DNAH11, EPHA7, EZH2, FAU, H1-2, ING2, MCM4, MEOX2, PPARA

Column: 13058_2015_618_MOESM3_ESM.xlsx-Unique_GISTIC_Peaks-Unnamed_17
Genes (13): ACADSB, APAF1, APOC4, CXCL3, FOXO3, GBX1, H1-3, HDAC9, IRF2, LTBP3, MAPK11, MOS, NUDT1

Column: 13058_2015_618_MOESM3_ESM.xlsx-Unique_GISTIC_Peaks-Unnamed_18
Genes (13): ADAM8, APOE, ARL1, COXFA4, CXCL8, GABRR1, H1-4, HTR5A, KLKB1, MAPK12, MEN1, MYBL1, RAPGEF5

Column: 13058_2015_618_MOESM3_ESM.xlsx-Unique_GISTIC_Peaks-Unnamed_19
Genes (13): ADD3, ASCL1, ATP1A3, CXCL10, GABRR2, GPNMB, H1-6, INSIG1, MAP3K11, MTNR1A, OPRK1, PDGFA, SBF1

Column: 13058_2015_618_MOESM3_ESM.xlsx-Unique_GISTIC_Peaks-Unnamed_20
Genes (15): ACO2, ADRA2A, ATP2A2, AXL, CXCL9, GPR6, H2AC8, IGF2BP3, KCNH2, NAT1, OVOL1, PDE7A, PMS2, TLR3, UPK3A

Column: 13058_2015_618_MOESM3_ESM.xlsx-Unique_GISTIC_Peaks-Unnamed_21
Genes (15): ADORA2A, ADRB1, BAX, BCL7A, GRIK2, H2AC7, NAT2, NOS3, NUP42, PENK, PF4, PPP2R5B, PRKAR1B, SORBS2, WNT7B

Column: 13058_2015_618_MOESM3_ESM.xlsx-Unique_GISTIC_Peaks-Unnamed_22
Genes (15): ADRA1A, ARL3, BCAT2, CELSR1, DUX4, GRK3, H2BC5, HTR1E, MAP4K2, OSBPL3, PF4V1, PLAG1, RAC1, RARRES2, SCARB1

Column: 13058_2015_618_MOESM3_ESM.xlsx-Unique_GISTIC_Peaks-Unnamed_23
Genes (15): ADSL, ASAH1, BCKDHA, BNIP3, CMKLR1, FAM149A, H2BC3, ME1, PPEF2, PPP6R2, PRKDC, RELA, RHEB, RPA3, TRA2A

Column: 13058_2015_618_MOESM3_ESM.xlsx-Unique_GISTIC_Peaks-Unnamed_24
Genes (13): AP1B1, ATP6V1B2, BCL3, CASP7, COX6A1, DPF2, FSCN1, H1-1, NT5E, PPBP, RAB2A, SLC4A2, ZBED4

Column: 13058_2015_618_MOESM3_ESM.xlsx-Unique_GISTIC_Peaks-Unnamed_25
Genes (15): ARVCF, BLK, CEACAM1, COL17A1, CRY1, CXCL6, HFE, PDLIM3, PGM3, RP1, SCO2, SIPA1, SMARCD3, TOMM7, ZNF12

Column: 13058_2015_618_MOESM3_ESM.xlsx-Unique_GISTIC_Peaks-Unnamed_26
Genes (15): AIMP2, ATF4, BMP1, C5AR1, CDCA7L, CLDN22, CTBP2, CXCL11, DAO, HIVEP1, PKDREJ, POU3F2, RPS20, TM7SF2, XRCC2

Column: 13058_2015_618_MOESM3_ESM.xlsx-Unique_GISTIC_Peaks-Unnamed_27
Genes (15): ATP6V1E1, CA11, CXCL5, CYP2E1, DTX1, ID4, KLHL7, MAFK, NUP50, POLR3D, PREP, SDCBP, UFSP2, ZFPL1, ZYX

Column: 13058_2015_618_MOESM3_ESM.xlsx-Unique_GISTIC_Peaks-Unnamed_28
Genes (14): ARHGEF5, BCR, BNIP3L, CALM3, CDKN2AIP, CYP17A1, EIF2B1, FOSL1, JARID2, MAD1L1, RABL2B, SNAI2, STK31, USO1

Column: 13058_2015_618_MOESM3_ESM.xlsx-Unique_GISTIC_Peaks-Unnamed_29
Genes (14): BID, CD37, CHRNA2, DMBT1, EIF3B, FIBP, GRAMD4, HYCC1, MAK, SIM1, STBD1, STX2, TCEA1, ZNF212

Column: 13058_2015_618_MOESM3_ESM.xlsx-Unique_GISTIC_Peaks-Unnamed_30
Genes (15): CCDC126, CD79A, CDKL2, CLU, COMT, CYTH3, DOCK1, GOLGA3, LRP2BP, MLC1, NAALADL1, NEDD9, SMPD2, TTPA, ZNF282

Column: 13058_2015_618_MOESM3_ESM.xlsx-Unique_GISTIC_Peaks-Unnamed_31
Genes (15): ADAMTS3, CEACAM5, CRKL, CTSB, CUL1, DUSP5, ELOVL4, GTF2H3, KCNK7, KIAA0930, MALSU1, PHF14, PRL, STOX2, UBE2V2

Column: 13058_2015_618_MOESM3_ESM.xlsx-Unique_GISTIC_Peaks-Unnamed_32
Genes (14): AP5Z1, ASIC3, CDC42EP2, CFAP97, CRYBA4, DEFA1, ECHS1, G3BP2, HPD, MAP3K7, MAPK8IP2, NSMAF, POLR1F, RREB1

Column: 13058_2015_618_MOESM3_ESM.xlsx-Unique_GISTIC_Peaks-Unnamed_33
Genes (14): ARL4A, ATXN1, CEACAM3, CRYBB1, DEFA3, EMX2, IGF1, KAT5, NR2E1, PDIA4, PLXNB2, RGS20, SP8, TRAPPC11

Column: 13058_2015_618_MOESM3_ESM.xlsx-Unique_GISTIC_Peaks-Unnamed_34
Genes (15): BRD1, CEACAM7, CENPU, CRYBB2, DEFA4, FAM131B, FERD3L, FGFR2, GGH, KDELR2, MMP17, PARM1, SLC17A1, TPBG, ZNRD2

Column: 13058_2015_618_MOESM3_ESM.xlsx-Unique_GISTIC_Peaks-Unnamed_35
Genes (13): ADAP1, ARHGAP8, CEACAM8, CYP7B1, DEFA5, EHD1, GFRA1, MSI1, RCHY1, SOX4, TCAF1, TTK, WWC2

Column: 13058_2015_618_MOESM3_ESM.xlsx-Unique_GISTIC_Peaks-Unnamed_36
Genes (15): ABCF2, ANKRD17, CCDC85B, CEACAM4, CRYBB3, DDO, DEFA6, IQCE, MTFR1, MVK, PRLHR, SNX25, SSR1, TBC1D22A, TMEM196

Column: 13058_2015_618_MOESM3_ESM.xlsx-Unique_GISTIC_Peaks-Unnamed_37
Genes (14): ATG2A, ATXN10, CKM, CSF2RB, DEFB1, FASTK, GPR26, MYBPC1, NAAA, SNX3, ST18, STEAP1B, SUN1, TFAP2A

Column: 13058_2015_618_MOESM3_ESM.xlsx-Unique_GISTIC_Peaks-Unnamed_38
Genes (14): ABCB8, AP2S1, CSNK1E, DEFB4A, FAM89B, GRK5, MYL2, NUP54, RNGTT, TAFA5, TOX, TPMT, WIPI2, ZFP42

Column: 13058_2015_618_MOESM3_ESM.xlsx-Unique_GISTIC_Peaks-Unnamed_39
Genes (15): ABCB5, CD164, CLPTM1, DDT, DEK, DPYSL2, ENPP6, HABP2, INTS1, NFYB, PAXIP1, POLA2, RB1CC1, RIBC2, SDAD1

Column: 13058_2015_618_MOESM3_ESM.xlsx-Unique_GISTIC_Peaks-Unnamed_40
Genes (13): ALDH5A1, CRX, DUSP4, EIF2AK1, EP300, FAM221A, HMX2, LYPLA1, NOS1, SAC3D1, SHROOM3, SMC1B, WASF1

Column: 13058_2015_618_MOESM3_ESM.xlsx-Unique_GISTIC_Peaks-Unnamed_41
Genes (15): ARFGEF1, CNTNAP2, CYP2A13, EGR3, EWSR1, H4C9, INPP5A, MACC1, NCAPH2, OAS1, RWDD4, SNX15, SNX8, TBX18, THAP6

Column: 13058_2015_618_MOESM3_ESM.xlsx-Unique_GISTIC_Peaks-Unnamed_42
Genes (14): ABLIM1, COPS5, CYP2B6, DMTN, EFEMP2, FHL5, GGT1, GIMAP2, GTSE1, H2AC6, MRM2, OAS2, ODAPH, PRIMPOL

Column: 13058_2015_618_MOESM3_ESM.xlsx-Unique_GISTIC_Peaks-Unnamed_43
Genes (12): ATG5, CDC42BPG, EPHX2, H2AC4, MGMT, MOV10L1, NXPH1, OAS3, OR2F1, RASSF6, RRS1, TRIML2

Column: 13058_2015_618_MOESM3_ESM.xlsx-Unique_GISTIC_Peaks-Unnamed_44
Genes (13): CCDC110, CYP2F1, EPGN, EXTL3, GET4, GGT5, MKI67, P2RX4, SCYL1, SIRAL2, SPIDR, TPK1, ZBTB24

Column: 13058_2015_618_MOESM3_ESM.xlsx-Unique_GISTIC_Peaks-Unnamed_45
Genes (13): CCZ1, COX18, CYP4V2, DBP, GNAZ, MUS81, MXI1, P2RX7, PTK2B, SGK3, SNAP91, TTC38, ZNF777

Column: 13058_2015_618_MOESM3_ESM.xlsx-Unique_GISTIC_Peaks-Unnamed_46
Genes (10): CCDC158, DMPK, FDFT1, FIG4, FRMD8, GP1BB, MIOS, NRAP, PEBP1, TMEM176B

Column: 13058_2015_618_MOESM3_ESM.xlsx-Unique_GISTIC_Peaks-Unnamed_47
Genes (12): CASP8AP2, DMWD, FGL1, H2BC9, MCHR1, MIOX, MTHFD2L, OAT, PAH, REPIN1, RNASEH2C, RNF216

Column: 13058_2015_618_MOESM3_ESM.xlsx-Unique_GISTIC_Peaks-Unnamed_48
Genes (10): GATA4, GSC2, MEGF8, PNLIP, PRKAG2, PRR5, SLC25A3, SYNCRIP, SYVN1, TMEM106B

Column: 13058_2015_618_MOESM3_ESM.xlsx-Unique_GISTIC_Peaks-Unnamed_49
Genes (12): BHLHE22, EMP3, FAM47E, GFRA2, GSTT1, NUB1, PLA2G1B, PNLIPRP1, SLC35A1, TRIML1, TRMU, ZNF853

Column: 13058_2015_618_MOESM3_ESM.xlsx-Unique_GISTIC_Peaks-Unnamed_50
Genes (13): ANKRD37, CDCA5, CHPF2, CYP2W1, ERCC1, FUT9, GNRH1, GSTT2, H3C1, MRPL15, PANX2, PMCH, PNLIPRP2

Column: 13058_2015_618_MOESM3_ESM.xlsx-Unique_GISTIC_Peaks-Unnamed_51
Genes (13): ATP6V1H, BATF2, CERK, DNAAF5, ERCC2, FAM47E-STBD1, GIMAP4, GSR, H1-0, H3C4, HTRA1, PNRC1, POLE

Column: 13058_2015_618_MOESM3_ESM.xlsx-Unique_GISTIC_Peaks-Unnamed_52
Genes (13): ALG12, ASCC3, ERF, GIMAP5, GPHA2, GTF2E2, H3C3, HELT, PPP1CC, PTPRE, SERPIND1, SNTG1, ZDHHC4

Column: 13058_2015_618_MOESM3_ESM.xlsx-Unique_GISTIC_Peaks-Unnamed_53
Genes (12): BPNT2, CHST12, CRELD2, FOSB, H3C6, HMOX1, NRG1, POPDC1, PRKAB1, RGS10, TIGD3, TMEM176A

Column: 13058_2015_618_MOESM3_ESM.xlsx-Unique_GISTIC_Peaks-Unnamed_54
Genes (11): ACTR3B, ADM2, ARMC1, FTL, H3C8, IGLL1, LOXL2, PSMD9, RADIL, SEC63, SLC18A2

Column: 13058_2015_618_MOESM3_ESM.xlsx-Unique_GISTIC_Peaks-Unnamed_55
Genes (13): CEP162, CFAP96, CHD7, EHBP1L1, FUT1, H3C2, IL2RB, LPL, PAPOLB, PTPN11, TAF5, TRABD, ZNF398

Column: 13058_2015_618_MOESM3_ESM.xlsx-Unique_GISTIC_Peaks-Unnamed_56
Genes (11): ANKRD6, C1GALT1, FUT2, H4C1, KCNJ4, KMT2C, MSR1, PXMP2, SELENOO, SNX32, TCF7L2

Column: 13058_2015_618_MOESM3_ESM.xlsx-Unique_GISTIC_Peaks-Unnamed_57
Genes (13): CPA6, DOP1A, FAM20C, FRG2, GALNT11, GIPR, H4C4, HDAC10, LGALS1, MAJIN, MSRA, PXN, TECTB

Column: 13058_2015_618_MOESM3_ESM.xlsx-Unique_GISTIC_Peaks-Unnamed_58
Genes (12): GPR4, H4C6, LGALS2, LRRC61, NEFM, RAN, RBAK, RTL6, SLC25A45, SOX17, TIAL1, ZNF292

Column: 13058_2015_618_MOESM3_ESM.xlsx-Unique_GISTIC_Peaks-Unnamed_59
Genes (10): CDK19, CHCHD7, GRIK5, H4C3, INTS15, LIF, NEFL, RFC5, SHISAL1, UROS

Column: 13058_2015_618_MOESM3_ESM.xlsx-Unique_GISTIC_Peaks-Unnamed_60
Genes (11): CLXN, GRIN2D, H4C8, LIMK2, MDN1, MICALL2, NKX3-1, RFX4, SHANK3, TMUB1, XPNPEP1

Column: 13058_2015_618_MOESM3_ESM.xlsx-Unique_GISTIC_Peaks-Unnamed_61
Genes (12): ARHGAP35, CSPP1, FBXL18, H4C2, KRABD3, MB, PCM1, RPL6, SHOC2, SPDYC, TUBGCP6, UFL1

Column: 13058_2015_618_MOESM3_ESM.xlsx-Unique_GISTIC_Peaks-Unnamed_62
Genes (10): ADAM12, GSK3A, H4C5, MCM5, ORC3, PCNX3, PDGFRL, RPLP0, TTYH3, VCPIP1

Column: 13058_2015_618_MOESM3_ESM.xlsx-Unique_GISTIC_Peaks-Unnamed_63
Genes (11): AGAP3, CLIP1, GYS1, H4C7, LMF2, MFNG, PNISR, PNOC, PREX2, USP42, UTF1

Column: 13058_2015_618_MOESM3_ESM.xlsx-Unique_GISTIC_Peaks-Unnamed_64
Genes (10): ATXN2, EIF3A, FOXA3, IBTK, MGAT3, PHF21B, POMK, PPP2CB, PSMG3, TMEM139

Column: 13058_2015_618_MOESM3_ESM.xlsx-Unique_GISTIC_Peaks-Unnamed_65
Genes (11): CHLSN, FBXL4, H3C7, HRC, INA, KLHDC7B, MIF, NOBOX, PPP2R2A, SELPLG, TRIM55

Column: 13058_2015_618_MOESM3_ESM.xlsx-Unique_GISTIC_Peaks-Unnamed_66
Genes (9): CARD11, DNAJC5B, H2AC11, KCNA7, MMP11, OR2A14, PPP3CC, SFSWAP, SMC3

Column: 13058_2015_618_MOESM3_ESM.xlsx-Unique_GISTIC_Peaks-Unnamed_67
Genes (12): CDPF1, CLDN24, FAM110B, H2BC11, KCNJ14, MN1, NEURL1, OR6B1, SESN1, SFTPC, TBX5, TNRC18

Column: 13058_2015_618_MOESM3_ESM.xlsx-Unique_GISTIC_Peaks-Unnamed_68
Genes (9): BUB3, GCM2, KCNN4, MPST, OR2F2, OSTM1, SLC7A2, TBX3, TGS1

Column: 13058_2015_618_MOESM3_ESM.xlsx-Unique_GISTIC_Peaks-Unnamed_69
Genes (10): CD83, GSTO1, HNF1A, LHB, MYH9, NDUFAF4, SCIN, SLC18A1, XKR4, ZNF786

Column: 13058_2015_618_MOESM3_ESM.xlsx-Unique_GISTIC_Peaks-Unnamed_70
Genes (10): ASB10, BAG3, CYB5R4, LIG1, LY86, NCF4, PCMTD1, STC1, TDG, ZFAND2A

Column: 13058_2015_618_MOESM3_ESM.xlsx-Unique_GISTIC_Peaks-Unnamed_71
Genes (9): C8orf34, COX19, DRG1, EEF1E1, LIPE, MTRES1, SH3PXD2A, TMPO, WRN

Column: 13058_2015_618_MOESM3_ESM.xlsx-Unique_GISTIC_Peaks-Unnamed_72
Genes (10): BCAM, CDC40, FAM53B, FZD3, GIMAP8, GLCCI1, HSP90B1, NEFH, RIPOR2, TMEM68

Column: 13058_2015_618_MOESM3_ESM.xlsx-Unique_GISTIC_Peaks-Unnamed_73
Genes (9): ADHFE1, CEACAM6, CRYGN, KIAA0319, NF2, SLK, TUSC3, TXNRD1, UBE2J1

Column: 13058_2015_618_MOESM3_ESM.xlsx-Unique_GISTIC_Peaks-Unnamed_74
Genes (10): COQ3, DCLRE1A, GPR146, NOVA2, NUP153, OSM, UBC, UBXN2B, UBXN8, ZNF425

Column: 13058_2015_618_MOESM3_ESM.xlsx-Unique_GISTIC_Peaks-Unnamed_75
Genes (9): AMZ1, NPAS1, PDGFB, PXDNL, RANBP9, SMNDC1, SOBP, TNKS, UNG

Column: 13058_2015_618_MOESM3_ESM.xlsx-Unique_GISTIC_Peaks-Unnamed_76
Genes (9): ADAM7, AKIRIN2, GLRX3, HGSNAT, NTF4, PI4KA, SLC17A4, ZNF10, ZNF746

Column: 13058_2015_618_MOESM3_ESM.xlsx-Unique_GISTIC_Peaks-Unnamed_77
Genes (10): ATP6V0E2, DPYSL4, IL17REL, MCMDC2, NUCB1, QRSL1, SLC17A2, TMEM184A, TNFRSF10D, ZNF26

Column: 13058_2015_618_MOESM3_ESM.xlsx-Unique_GISTIC_Peaks-Unnamed_78
Genes (9): BTN3A3, CLVS1, GALNTL5, PAFAH1B3, POLR2F, TACC2, TNFRSF10C, VWDE, ZNF84

Column: 13058_2015_618_MOESM3_ESM.xlsx-Unique_GISTIC_Peaks-Unnamed_79
Genes (10): BRAT1, BTN2A2, GIMAP7, MAPK1, PLAUR, SDR16C5, TENT5A, TNFRSF10B, TUBGCP2, ZNF140

Column: 13058_2015_618_MOESM3_ESM.xlsx-Unique_GISTIC_Peaks-Unnamed_80
Genes (10): CDK2AP1, HMGN4, POU2F2, PRDX3, PRODH, RARS2, SDK1, TNFRSF10A, YTHDF3, ZNF467

Column: 13058_2015_618_MOESM3_ESM.xlsx-Unique_GISTIC_Peaks-Unnamed_81
Genes (11): BRAP, DENND6B, FGF17, FOXK1, GIMAP1, PDSS2, PPP5C, PVALB, TRIM38, VAX1, VXN

Column: 13058_2015_618_MOESM3_ESM.xlsx-Unique_GISTIC_Peaks-Unnamed_82
Genes (9): ATE1, CAP2, DOK2, MMD2, PIM3, PSG1, RAC2, SMIM8, ULK1

Column: 13058_2015_618_MOESM3_ESM.xlsx-Unique_GISTIC_Peaks-Unnamed_83
Genes (11): C7orf33, CIMAP1B, DAGLB, LYRM2, MTMR7, NKAIN3, PSG2, RANBP1, RASAL1, SCGN, SEC23IP

Column: 13058_2015_618_MOESM3_ESM.xlsx-Unique_GISTIC_Peaks-Unnamed_84
Genes (9): CCZ1B, MAPKAPK5, MFHAS1, PRR5-ARHGAP8, PSG3, RAB11FIP2, RANGAP1, SLC17A3, SNX14

Column: 13058_2015_618_MOESM3_ESM.xlsx-Unique_GISTIC_Peaks-Unnamed_85
Genes (10): BTN3A2, DENR, ENTPD4, HACE1, INPP5F, PSG4, RFPL1, SYCE3, TAS2R40, THSD7A

Column: 13058_2015_618_MOESM3_ESM.xlsx-Unique_GISTIC_Peaks-Unnamed_86
Genes (10): BEND3, BTN3A1, DUX4, OASL, PHYHIP, PPP1R42, PSG5, RPL3, SLC29A4, TAS2R41

Column: 13058_2015_618_MOESM3_ESM.xlsx-Unique_GISTIC_Peaks-Unnamed_87
Genes (8): BTN2A1, DYNLL1, NT5C2, PSG6, RRAGD, RSPH10B, SLC5A1, SORBS3

Column: 13058_2015_618_MOESM3_ESM.xlsx-Unique_GISTIC_Peaks-Unnamed_88
Genes (9): NPM2, PDCD11, POTEA, PRDM13, PSG7, SIRT5, SMTN, SRSF9, TCAF2

Column: 13058_2015_618_MOESM3_ESM.xlsx-Unique_GISTIC_Peaks-Unnamed_89
Genes (10): ALKAL1, BACH2, DLC1, HRK, MYLIP, PSG9, SLC5A4, SORCS3, UNCX, ZNF775

Column: 13058_2015_618_MOESM3_ESM.xlsx-Unique_GISTIC_Peaks-Unnamed_90
Genes (6): ABRAXAS2, ABT1, COL28A1, PSG11, SLC7A4, SPAG11B

Column: 13058_2015_618_MOESM3_ESM.xlsx-Unique_GISTIC_Peaks-Unnamed_91
Genes (8): ATG9B, ATRNL1, DCTN6, HCAR3, POPDC3, PTGIR, SLC25A1, SLC35B3

Column: 13058_2015_618_MOESM3_ESM.xlsx-Unique_GISTIC_Peaks-Unnamed_92
Genes (10): EDRF1, ELFN1, GMNN, HIP1R, MICAL1, PNMA2, PPDPFL, PVR, SMARCB1, TAS2R60

Column: 13058_2015_618_MOESM3_ESM.xlsx-Unique_GISTIC_Peaks-Unnamed_93
Genes (8): ADAM28, AGMO, CTAGE6, MANEA, NECTIN2, PIWIL1, SNRPD3, TBC1D7

Column: 13058_2015_618_MOESM3_ESM.xlsx-Unique_GISTIC_Peaks-Unnamed_94
Genes (9): CABP1, GPR63, GRID2IP, NOL7, OR2A12, PDCD4, RBPMS, RELB, SOX10

Column: 13058_2015_618_MOESM3_ESM.xlsx-Unique_GISTIC_Peaks-Unnamed_95
Genes (8): FAM8A1, LZTS1, NCOR2, OR2A1, RPL18, SPACA1, SSTR3, VENTX

Column: 13058_2015_618_MOESM3_ESM.xlsx-Unique_GISTIC_Peaks-Unnamed_96
Genes (8): CUZD1, DCDC2, RPS19, SH3BGRL2, ST13, WDR86, WSCD2, XPO7

Column: 13058_2015_618_MOESM3_ESM.xlsx-Unique_GISTIC_Peaks-Unnamed_97
Genes (10): ARMC2, CALY, GSTK1, NKAIN3, PMS2, RTN2, SART3, TBX1, TMEM14C, TRIM35

Column: 13058_2015_618_MOESM3_ESM.xlsx-Unique_GISTIC_Peaks-Unnamed_98
Genes (9): CALHM2, KNTC1, OR2A25, RHOBTB2, RPF2, SELENOW, TCF24, TCN2, TDP2

Column: 13058_2015_618_MOESM3_ESM.xlsx-Unique_GISTIC_Peaks-Unnamed_99
Genes (8): CHST15, GFOD1, KIF13B, MCHR2, MLEC, OR2A5, SLC1A5, TEF

Column: 13058_2015_618_MOESM3_ESM.xlsx-Unique_GISTIC_Peaks-Unnamed_100
Genes (7): ACSL5, FAXC, GIT2, OR2A7, PSD3, SLC8A2, TIMP3

Column: 13058_2015_618_MOESM3_ESM.xlsx-Unique_GISTIC_Peaks-Unnamed_101
Genes (7): CLDN5, ELOVL2, GJA10, LEPROTL1, NUAK1, SNRNP70, ZRANB1

Column: 13058_2015_618_MOESM3_ESM.xlsx-Unique_GISTIC_Peaks-Unnamed_102
Genes (7): CDKAL1, CFAP46, OCM, RBM19, RTN4IP1, SLC39A14, SNRPD2

Column: 13058_2015_618_MOESM3_ESM.xlsx-Unique_GISTIC_Peaks-Unnamed_103
Genes (8): FGF20, NSMCE4A, OR2A42, PAK1IP1, RNF10, SULT2B1, TST, USP45

Column: 13058_2015_618_MOESM3_ESM.xlsx-Unique_GISTIC_Peaks-Unnamed_104
Genes (9): ADAMDEC1, CARMIL1, CNNM2, CTAGE15, HIRA, NR1H4, RSPH10B2, SLC22A16, SULT2A1

Column: 13058_2015_618_MOESM3_ESM.xlsx-Unique_GISTIC_Peaks-Unnamed_105
Genes (6): ACOT13, CNOT7, SH2B3, TGFB1, UBE2L3, WBP1L

Column: 13058_2015_618_MOESM3_ESM.xlsx-Unique_GISTIC_Peaks-Unnamed_106
Genes (8): ARPC3, CCDC186, MRS2, OR2A2, PURG, TULP2, UBE3D, UFD1

Column: 13058_2015_618_MOESM3_ESM.xlsx-Unique_GISTIC_Peaks-Unnamed_107
Genes (8): ARHGEF35, BLOC1S5, GTF3C6, MPHOSPH9, VASP, VPREB1, WDR11, ZDHHC2

Column: 13058_2015_618_MOESM3_ESM.xlsx-Unique_GISTIC_Peaks-Unnamed_108
Genes (10): C8orf44-SGK3, CAMKK2, DHX32, GIMAP6, MCUR1, MRAP2, RBAK-RBAKDN, SLC25A37, XBP1, XRCC1

Column: 13058_2015_618_MOESM3_ESM.xlsx-Unique_GISTIC_Peaks-Unnamed_109
Genes (8): KIF13A, PPP2R2D, RWDD2A, SCARA3, YWHAH, ZNF268, ZNF45, ZNF862

Column: 13058_2015_618_MOESM3_ESM.xlsx-Unique_GISTIC_Peaks-Unnamed_110
Genes (7): ACTR3C, KLHL32, SARAF, TRAFD1, ZNF221, ZNF322, ZNF70

Column: 13058_2015_618_MOESM3_ESM.xlsx-Unique_GISTIC_Peaks-Unnamed_111
Genes (7): KCTD9, RIPPLY2, TDRD1, TMED2, TXNDC5, ZNF222, ZNF74

Column: 13058_2015_618_MOESM3_ESM.xlsx-Unique_GISTIC_Peaks-Unnamed_112
Genes (8): BCCIP, C6orf62, DGCR6, ERP29, LOC728743, PINX1, PM20D2, ZNF155

Column: 13058_2015_618_MOESM3_ESM.xlsx-Unique_GISTIC_Peaks-Unnamed_113
Genes (7): AS3MT, CKAP4, LZTR1, PIWIL2, SRSF12, TMEM14B, ZNF180

Column: 13058_2015_618_MOESM3_ESM.xlsx-Unique_GISTIC_Peaks-Unnamed_114
Genes (7): CFAP206, CLTCL1, ELP3, GCN1, GPAM, RIOK1, ZNF223

Column: 13058_2015_618_MOESM3_ESM.xlsx-Unique_GISTIC_Peaks-Unnamed_115
Genes (7): CTAGE4, DTNBP1, ESS2, INTS10, SDS, SHTN1, ZNF224

Column: 13058_2015_618_MOESM3_ESM.xlsx-Unique_GISTIC_Peaks-Unnamed_116
Genes (7): ADTRP, CCDC25, FHIP2A, PRSS35, RAB35, SYN3, ZNF225

Column: 13058_2015_618_MOESM3_ESM.xlsx-Unique_GISTIC_Peaks-Unnamed_117
Genes (7): AGPAT5, CDC45, H2BC12, LCA5, PLEKHA1, SNRNP35, ZNF226

Column: 13058_2015_618_MOESM3_ESM.xlsx-Unique_GISTIC_Peaks-Unnamed_118
Genes (7): C6orf163, FAM204A, INTS9, NRSN1, PLA2G6, PRDM4, ZNF227

Column: 13058_2015_618_MOESM3_ESM.xlsx-Unique_GISTIC_Peaks-Unnamed_119
Genes (7): CIT, CSGALNACT1, LHPP, SNRNP48, TPST2, ZNF112, ZNF783

Column: 13058_2015_618_MOESM3_ESM.xlsx-Unique_GISTIC_Peaks-Unnamed_120
Genes (7): AK9, GALR3, HR, IKZF5, MBOAT1, PWP1, ZNF229

Column: 13058_2015_618_MOESM3_ESM.xlsx-Unique_GISTIC_Peaks-Unnamed_121
Genes (7): AFG1L, FICD, HDGFL1, NIPSNAP1, PBK, ZDHHC6, ZNF230

Column: 13058_2015_618_MOESM3_ESM.xlsx-Unique_GISTIC_Peaks-Unnamed_122
Genes (6): APOL1, FZD10, MCMBP, MMS22L, SYMPK, ZNF395

Column: 13058_2015_618_MOESM3_ESM.xlsx-Unique_GISTIC_Peaks-Unnamed_123
Genes (7): DEFB103B, H2AC1, MLXIP, PLEKHS1, SCML4, TEAD2, THOC5

Column: 13058_2015_618_MOESM3_ESM.xlsx-Unique_GISTIC_Peaks-Unnamed_124
Genes (7): BIN3, CEP57L1, EIF3D, KDM1B, PPFIA3, RPH3A, STN1

Column: 13058_2015_618_MOESM3_ESM.xlsx-Unique_GISTIC_Peaks-Unnamed_125
Genes (7): C10orf88, MTMR3, P2RX2, PLA2G4C, PPIL6, RBM24, TEX15

Column: 13058_2015_618_MOESM3_ESM.xlsx-Unique_GISTIC_Peaks-Unnamed_126
Genes (8): CACNA1I, CFAP43, FBXO21, GIMAP1-GIMAP5, GJB7, MTUS1, NAPA, RNF182

Column: 13058_2015_618_MOESM3_ESM.xlsx-Unique_GISTIC_Peaks-Unnamed_127
Genes (6): LRRC27, PGLYRP1, PHACTR1, SETD1B, TOP3B, TRMT9B

Column: 13058_2015_618_MOESM3_ESM.xlsx-Unique_GISTIC_Peaks-Unnamed_128
Genes (6): ARHGEF1, BLTP3B, CCAR2, P2RX6, PCGF6, SMIM13

Column: 13058_2015_618_MOESM3_ESM.xlsx-Unique_GISTIC_Peaks-Unnamed_129
Genes (7): ADGRA1, ANKLE2, CYTH2, LIN28B, SH2D4A, SYCP2L, SYNGR1

Column: 13058_2015_618_MOESM3_ESM.xlsx-Unique_GISTIC_Peaks-Unnamed_130
Genes (5): CUX2, LARGE1, NKX6-2, PDLIM2, ZNF235

Column: 13058_2015_618_MOESM3_ESM.xlsx-Unique_GISTIC_Peaks-Unnamed_131
Genes (6): AFAP1L2, DHX34, EBF2, RNF144B, SNAP29, WASHC4

Column: 13058_2015_618_MOESM3_ESM.xlsx-Unique_GISTIC_Peaks-Unnamed_132
Genes (6): ATP5MK, FHIP2B, GRAP2, H2BC1, MED13L, SAE1

Column: 13058_2015_618_MOESM3_ESM.xlsx-Unique_GISTIC_Peaks-Unnamed_133
Genes (5): KNDC1, MTMR9, PICK1, SIRT4, TOMM40

Column: 13058_2015_618_MOESM3_ESM.xlsx-Unique_GISTIC_Peaks-Unnamed_134
Genes (7): ABCB9, CAGE1, DUSP26, GAL3ST1, ITPRIP, METTL24, RABAC1

Column: 13058_2015_618_MOESM3_ESM.xlsx-Unique_GISTIC_Peaks-Unnamed_135
Genes (5): GTPBP1, HMBOX1, ISCU, MTG1, ZNF234

Column: 13058_2015_618_MOESM3_ESM.xlsx-Unique_GISTIC_Peaks-Unnamed_136
Genes (6): APOBEC3B, BBIP1, C6orf52, PPP1R13L, PPP1R3B, RIMBP2

Column: 13058_2015_618_MOESM3_ESM.xlsx-Unique_GISTIC_Peaks-Unnamed_137
Genes (5): ATP6V0A2, FANK1, POLR1G, RAB36, RNF122

Column: 13058_2015_618_MOESM3_ESM.xlsx-Unique_GISTIC_Peaks-Unnamed_138
Genes (6): CORO1C, NHLRC1, NUDT18, PPM1F, RUVBL2, SYCE1

Column: 13058_2015_618_MOESM3_ESM.xlsx-Unique_GISTIC_Peaks-Unnamed_139
Genes (5): DEPDC5, DOCK5, FBXW8, KDELR1, SORCS1

Column: 13058_2015_618_MOESM3_ESM.xlsx-Unique_GISTIC_Peaks-Unnamed_141
Genes (5): CLASRP, HCAR1, JOSD1, ZNF511, ZNF703

Column: 13058_2015_618_MOESM3_ESM.xlsx-Unique_GISTIC_Peaks-Unnamed_142
Genes (5): C10orf90, KPTN, RBX1, TTI2, UTP20

Column: 13058_2015_618_MOESM3_ESM.xlsx-Unique_GISTIC_Peaks-Unnamed_143
Genes (6): BTBD16, CARD8, DGCR2, ERVFRD-1, IFT81, REEP4

Column: 13058_2015_618_MOESM3_ESM.xlsx-Unique_GISTIC_Peaks-Unnamed_144
Genes (5): CIC, FAM216A, FAM24A, HMGXB4, STMN4

Column: 13058_2015_618_MOESM3_ESM.xlsx-Unique_GISTIC_Peaks-Unnamed_145
Genes (5): HCFC2, PSTK, SOX7, TOM1, ZC3H4

Column: 13058_2015_618_MOESM3_ESM.xlsx-Unique_GISTIC_Peaks-Unnamed_146
Genes (5): DNAL4, FAM167A, FBXO46, MMP21, SYCP3

Column: 13058_2015_618_MOESM3_ESM.xlsx-Unique_GISTIC_Peaks-Unnamed_147
Genes (5): CHST11, ETHE1, SF3A1, SFXN2, SLC35G5

Column: 13058_2015_618_MOESM3_ESM.xlsx-Unique_GISTIC_Peaks-Unnamed_148
Genes (5): CACNG2, GALNT9, PDZD8, SYNGR4, TMEM170B

Column: 13058_2015_618_MOESM3_ESM.xlsx-Unique_GISTIC_Peaks-Unnamed_150
Genes (5): CBLC, GPN3, GSTO2, MAK16, SLC25A17

Column: 13058_2015_618_MOESM3_ESM.xlsx-Unique_GISTIC_Peaks-Unnamed_151
Genes (5): DDX17, GLTP, POFUT3, PPP1R15A, SFR1

Column: 13058_2015_618_MOESM3_ESM.xlsx-Unique_GISTIC_Peaks-Unnamed_154
Genes (5): CCDC9, CLRN3, GAS2L1, LONRF1, TAOK3

Column: 13058_2015_618_MOESM3_ESM.xlsx-Unique_GISTIC_Peaks-Unnamed_156
Genes (5): ANAPC5, FGF21, RFPL3, RP1L1, SFXN4

Column: 13058_2015_618_MOESM3_ESM.xlsx-Unique_GISTIC_Peaks-Unnamed_157
Genes (5): ANAPC7, CLDN23, CPXM2, RFPL2, ZNF285

Column: 13058_2015_618_MOESM3_ESM.xlsx-Unique_GISTIC_Peaks-Unnamed_159
Genes (5): BBC3, NKX2-6, NT5DC3, TOB2, VTI1A

Column: 13058_2015_618_MOESM3_ESM.xlsx-Unique_GISTIC_Peaks-Unnamed_161
Genes (5): C5AR2, IFT27, SPMIP5, TPCN1, UNC5D

Column: 13058_2015_618_MOESM3_ESM.xlsx-Unique_GISTIC_Peaks-Unnamed_162
Genes (5): CACUL1, DEFB104A, DHDH, SSH1, TRIOBP

Column: 13058_2015_618_MOESM3_ESM.xlsx-Unique_GISTIC_Peaks-Unnamed_165
Genes (5): CHEK2, PEBP4, PWWP2B, STRN4, TESC

Column: 13058_2015_618_MOESM3_ESM.xlsx-Unique_GISTIC_Peaks-Unnamed_167
Genes (5): BICRA, ESCO2, MORC2, PLPP4, RIC8B

Column: 13058_2015_618_MOESM3_ESM.xlsx-Unique_GISTIC_Peaks-Unnamed_168
Genes (5): APPL2, EHD2, FBXO16, PAOX, TNRC6B

Column: 13058_2015_618_MOESM3_ESM.xlsx-Unique_GISTIC_Peaks-Unnamed_171
Genes (5): C8orf48, CALHM1, QPCTL, SVOP, TTC28

Column: 13058_2015_618_MOESM3_ESM.xlsx-Unique_GISTIC_Peaks-Unnamed_174
Genes (5): CBX6, HSPA12A, R3HCC1, TMEM160, ZCCHC8

Column: 13058_2015_618_MOESM3_ESM.xlsx-Unique_GISTIC_Peaks-Unnamed_175
Genes (5): FUOM, NPTXR, PIH1D1, PRSS55, SCYL2

Column: 13058_2015_618_MOESM3_ESM.xlsx-Unique_GISTIC_Peaks-Unnamed_176
Genes (5): C8orf74, DMAC2, JAKMIP3, PES1, POLR3B

Column: 13058_2015_618_MOESM3_ESM.xlsx-Unique_GISTIC_Peaks-Unnamed_177
Genes (5): C19orf73, CBX7, CHFR, LGI3, STK32C

Column: 13058_2015_618_MOESM3_ESM.xlsx-Unique_GISTIC_Peaks-Unnamed_178
Genes (5): CABIN1, DEFB105A, PNMA8A, RBM20, WSB2

Column: 13058_2015_618_MOESM3_ESM.xlsx-Unique_GISTIC_Peaks-Unnamed_182
Genes (5): CABP5, DEFB130A, KCNK18, PITPNM2, RBFOX2

Column: 13058_2015_618_MOESM3_ESM.xlsx-Unique_GISTIC_Peaks-Unnamed_183
Genes (5): EP400, NEIL2, SEZ6L, SPHK2, VWA2

Column: 13058_2015_618_MOESM3_ESM.xlsx-Unique_GISTIC_Peaks-Unnamed_186
Genes (5): CEACAM19, DDX55, NHLRC2, SH3BP1, XKR6

Column: 13058_2015_618_MOESM3_ESM.xlsx-Unique_GISTIC_Peaks-Unnamed_190
Genes (5): ACTR6, ARMS2, PITPNB, PLEKHA4, SCARA5

Column: 13058_2015_618_MOESM3_ESM.xlsx-Unique_GISTIC_Peaks-Unnamed_194
Genes (5): AACS, IL17RA, LIN7B, NKX1-2, USP17L2

Column: 13058_2015_618_MOESM3_ESM.xlsx-Unique_GISTIC_Peaks-Unnamed_195
Genes (5): APOL2, C10orf120, HIF3A, NUP37, XKR5

Column: 13058_2015_618_MOESM3_ESM.xlsx-Unique_GISTIC_Peaks-Unnamed_205
Genes (5): FAM90A7, GRWD1, NAA25, SPRN, SUN2

Column: 13058_2015_618_MOESM2_ESM.xlsx-Somatic_mutation_ER-pos-gene
Genes (32): ABHD17A, ANXA13, BAX, BSX, CBFB, CDH1, CDH24, CTCF, EMD, FCMR, FOXA1, GATA3, GPS2, H3-3B, IZUMO1R, KMT2C, MAGEA8, MAP2K4, MAP3K1, PIK3CA, PRAM1, PTEN, PTHLH, RPL18A, RRAD, RUMY4, RUNX1, SPEN, TBL1XR1, TBX3, TP53, ZFP36L1
